Paper: PMC6033928 (part 5 of 5)
Source: Rummagene, which extracts columns of genes from supplementary tables. Genes are given as human symbols even where the study used another organism, and not in the table's order.

Column: 41598_2018_28528_MOESM5_ESM.xlsx-Anti-Corr_AND_Pred_Targets-Unnamed_171
Caption: Supplementary Data Set 4
Genes (8): FGD5 ID4 KLF13 KLHL24 LPCAT2 MTR PBX1 TNKS
